Paper: PMC10258788
Gene lists read by software from the paper's tables and supplementary files (Rummagene). Names were converted to human gene symbols, whatever the organism studied; row order is not kept.

Column: 13205_2023_Article_3631.pdf-4-Group_ID; 13205_2023_Article_3631.pdf-7-Groups
Genes (7): GPANK1 C6orf47 PRB3 C2 CLIC1 C3 BAG6
